Gene lists read by software from the paper's tables and supplementary files (Rummagene). Names were converted to human gene symbols, whatever the organism studied; row order is not kept.

Genes (36): ELOA2 FANCA FAN1 EME2 BRIP1 MSH6 BRCA2 DCLRE1C MPG NF1 ERCC2 PER1 ATRIP POLQ POLK FANCL XPC GTF2H3 PNKP SBDS CNTLN TIPIN RINT1 OBSL1 SLX1B NTHL1 UIMC1 MYCT1 NEIL1 RAD52 MDC1 WRN MSH5 RAD1 ALKBH3 NBN
Column: 12885_2019_5946_MOESM5_ESM.xlsx-Tabelle1-Table_S4_List_of_putative_truncating_variants_in_DNA_repair_genes_43_truncating_variants_were_detected_in_36_DNA_repair_genes
Caption: maintain genome integrity and/or have been associated with HBOC. The mean sequencing depth was 4**5**  : Table S4 List of putative truncating variants in DNA-repair genes. 43 truncating variants were detected in 36 DNA-repair genes. (XLSX 12 kb)

Genes (7): WRN PTCH1 TP53BP1 MRE11 REV1 TDG MYBBP1A
Column: 12885_2019_5946_MOESM10_ESM.docx-0-Gene
Caption: per sample, (b) rare variant load per gene, (c) transition-transversion ratio, and (d) top **10**  : Table S7 The top 8 genes that stood out in the Burden test. q value after FDR correction. (DOCX 13 kb)

Paper: PMC6686546
